Paper: PMC11953233
Gene lists read by software from the paper's tables and supplementary files (Rummagene). Names were converted to human gene symbols, whatever the organism studied; row order is not kept.

Column: 41467_2025_58337_MOESM4_ESM.pdf-93-17_55_Å_c_4_30_Å_α_90_96o_β_87_10o_and_γ_87_21o
Genes (11): C9 C4A C2 PLAC8 C5 C12orf57 C6 SUPT20H C7 C3 BBS9

Column: 41467_2025_58337_MOESM4_ESM.pdf-111-Atom
Genes (19): C9 C12orf57 CD82 C2 PLAC8 TBL1XR1 BBS9 POLR3F CKLF C7 POLR3H C4A C5 C6 SUPT20H POLR3G NUCLEOLIN MIEN1 C3

Column: 41467_2025_58337_MOESM4_ESM.pdf-114-Atom; 41467_2025_58337_MOESM4_ESM.pdf-117-Atom
Genes (18): C7 C9 C3 C4A CKLF SUPT20H TBL1XR1 CD82 C6 POLR3H NUCLEOLIN POLR3G BBS9 C2 C12orf57 PLAC8 POLR3F C5
